Paper: PMC2675834
Source: Rummagene, which extracts columns of genes from supplementary tables. Genes are given as human symbols even where the study used another organism, and not in the table's order.

Column: cin-03-183.nxml--Gene_Name
Caption: in all six parameters sets. These 14 biomarkers and their scores are summarized in **Table 3**  Biomarkers and their scores under default parameter settingPORIMINSTK39PSACDH12CELSR1IGSF4B(TSLC1)LUNRP1SEL1LFAAHSLC39A6CANXGRP78CRTC
Genes (11): CANX, TMEM123, BCAM, HSPA5, NRP1, STK39, CELSR1, SEL1L, SLC39A6, FAAH, CDH12
